Source: Rummagene, which extracts columns of genes from supplementary tables. Genes are given as human symbols even where the study used another organism, and not in the table's order.

Genes (65): SLC43A2, BCAT2, SLC12A4, PPDPF, LEKR1, C2CD2, FLYWCH2, AJUBA, CHST14, THEM6, PTPRE, TMEM63A, CLCN7, MYO1C, TP53I13, AMOTL2, CD81, DUSP7, PGPEP1, PRKCZ, QTGAL, MCF2L2, INPP5A, KCTD12, FGF18, RNF135, PLA2G6, YAP1, MXRA7, JDP2, CARM1, ACSF2, SNU13, PARP12, PANK4, TRIP10, OTOP2, PPP1R3B, NFIX, CHAC1, SORD, TP53INP1, UBAC1, MEGF8, FDFT1, ZNF670, APP, OPLAH, LGALS3, CDC34, PROSER2, TTLL1, INTS1, SMUG1, IRAK2, SNX29, PNPLA6, SPTBN4, ID1, WWTR1, CHLSN, ECI1, GALNT12, STXBP2, WDR90
Column: oncotarget-07-69579-s002.xlsx-Pooled-Unnamed_2; oncotarget-07-69579-s003.xlsx-Adenocarcinoma-Unnamed_2; oncotarget-07-69579-s004.xlsx-Squamous_Cell-Unnamed_2
Caption: of effect in both analytic stages, 2 p-value < 0.001 in the validation stage (**Supplementary File S1**)

Genes (5): WWTR1, PLA2G6, SNU13, SMUG1, NFIX
Column: oncotarget-07-69579.nxml--Validation
Caption: independently replicated signals for association between smoking and DNA methylation. As shown in Table **2**  Results of the 5 externally validated CpG sitesSymbolWWTR1SMUG1NFIXPLA2G6NHP2L1

Paper: PMC5342499
